Paper: PMC10806012
Gene lists read by software from the paper's tables and supplementary files (Rummagene). Names were converted to human gene symbols, whatever the organism studied; row order is not kept.

Column: fcell-11-1268226.nxml-TABLE_2-Gene
Genes (6): CALB1 GAPDH GATA3 LRP2 NPHS1 SLC12A1
